Paper: PMC4833966
Source: Rummagene, which extracts columns of genes from supplementary tables. Genes are given as human symbols even where the study used another organism, and not in the table's order.

Column: main.nxml--Official_Gene_Symbol
Caption: and LRRC16A and subtraction of the expression values of F11, GCKR, ATP11C, and PCSK6 (**Table 3**)  Overview of the Seven Genes Included in the GRS and Their Main FunctionCOL4A2OXCT1LRRC16AF11GCKRATP11CPCSK6
Genes (7): F11, ATP11C, CARMIL1, COL4A2, OXCT1, PCSK6, GCKR
